Paper: PMC11451940
Gene lists read by software from the paper's tables and supplementary files (Rummagene). Names were converted to human gene symbols, whatever the organism studied; row order is not kept.

Column: MD-015-D4MD00543K-s001.pdf-1-Unnamed_0
Genes (10): RPS13, RPS15, RPS16, RPS17, RPS18, RPS19, RPS20, RPS21, RPS23, RPS24
